Paper: PMC7039988 (part 1 of 5)
Source: Rummagene, which extracts columns of genes from supplementary tables. Genes are given as human symbols even where the study used another organism, and not in the table's order.

Column: 41598_2020_60127_MOESM2_ESM.xlsx-Supplementary_Table_S1-BRCA
Caption: Supplementary Information 2
Genes (397): ABL2, ABTB1, ACTB, ACTN1, ADAR, ADRM1, AHSA1, AIMP2, AP1G1, APC, APP, ARCN1, ARMC8, ARPC5, ARRB1, ATF3, ATG16L1, ATP6AP2, ATXN3, BAG1, BAG4, BANF1, BAX, BCL2L2, BRCA1, BTRC, C10orf88, CALR, CAPRIN1, CCNA2, CCND1, CCT3, CCT4, CCT5, CCT6A, CCT7, CCT8, CD2BP2, CD44, CDC20, CDC25C, CDC37L1, CDC5L, CDCA5, CDH3, CDH5, CDK2, CDK4, CDK5, CDK5RAP3, CDK9, CDKN1C, CDKN2A, CDT1, CEBPB, CHAF1A, CHM, CHML, CHORDC1, CIDEC, CIRSR, CLINT1, CLK1, CLOCK, CLTA, CLTB, CLTC, COPA, COPB2, COPE, COPG1, COPG2, COX4I1, CREBBP, CSDE1, CSNK2A1, CSNK2B, CTNNA1, CTNNB1, CYC1, DBN1, DCAF7, DDB1, DDX20, DDX5, DLD, DNAAF10, DNAJA1, DNMT1, DOT1L, DTX3L, ECD, EDF1, EEF1A2, EGR1, EIF2AK2, EIF3B, EIF3C, EIF3F, EIF3G, EIF3H, EIF3I, EIF3M, EIF4A3, EIF4G1, EMD, EPN1, EPS15, ERBB2, ERH, ESR1, FANCC, FANCL, FAU, FEN1, FKBP4, FLOT1, FOXA1, FUS, G3BP1, GEMIN2, GEMIN5, GGA1, GGA2, GNG5, GSN, H1-2, H2AZ1, H2BC12, H3C1, H3C14, HDAC1, HDGF, HERC3, HGS, HINT1, HIP1, HMGA1, HNRNPA1, HNRNPA2B1, HNRNPD, HSD17B10, HSF1, HSPB1, HTRA2, HUS1, HUWE1, HYPK, IGBP1, IKBKB, IMMT, IQSEC1, IRF1, IRF9, IRS4, ITCH, JAK1, JUP, KCTD13, KPNA1, KRT18, LAPTM4B, LASP1, LMO2, LMTK2, MAD2L2, MAPK11, MAPK3, MAPKAPK2, MAPKAPK5, MAVS, MDM2, MICAL1, MKNK1, MLF2, MMP14, MMS19, MRPL4, MRPL50, MST1R, MTOR, MUC1, MYBL2, MYO6, NDUFA9, NDUFB10, NDUFS3, NEDD1, NEDD4, NFKBIA, NGLY1, NPM1, NR1H3, NSMCE2, NUB1, NUCLEOLIN, NUDCD1, NUP153, NXF1, OCRL, P4HB, PA2G4, PARP1, PARPBP, PCNA, PDIA3, PDIA4, PDS5A, PDS5B, PFDN1, PFDN2, PFDN5, PFDN6, PGK1, PHC2, PICALM, PIDD1, PIH1D1, PKM, PMS2, POC1A, POLA1, POLB, POLD1, POLD2, POLD3, POLH, POLI, POLR2E, POMP, POU5F1, PPARG, PPP1CA, PPP1CB, PPP1R10, PPP1R13B, PPP1R3B, PPP1R7, PPP2CA, PPP2CB, PPP2R2C, PPP4C, PPT1, PRKCD, PRMT1, PRMT6, PRPF19, PSIP1, PSMA1, PSMA2, PSMA3, PSMA4, PSMA5, PSMA6, PSMA7, PSMB1, PSMB2, PSMB3, PSMB4, PSMB6, PSMB7, PSMB9, PSMC1, PSMC2, PSMC4, PSMC5, PSMC6, PSMD1, PSMD10, PSMD12, PSMD13, PSMD14, PSMD3, PSMD4, PSMD5, PSMD6, PSMD7, PSMG2, PTAFR, PTGES3, PTOV1, PTP4A2, PTPN11, PTPN2, PTPN23, RAB1A, RAB1B, RAB25, RABGGTB, RAD18, RAD21, RAD23A, RAD23B, RAF1, RASSF8, RBM3, RCC2, REV1, RFC1, RFC3, RFC5, RNF187, RNF8, RPAP3, RPL21, RPL26, RPL28, RPL30, RPTOR, RRP1B, RXRA, S100A14, SACM1L, SCD, SERPINF1, SF3A2, SIAH2, SLBP, SMARCAD1, SMARCB1, SMS, SNAI1, SNRNP70, SOD1, SP1, SRPK1, SRRM1, SRSF1, SRSF2, SRSF9, SSU72, STAG1, STAG2, STAMBP, STAMBPL1, STARD10, STAT1, STAT2, STRAP, STRN, STRN3, STUB1, SYNCRIP, TBX2, TDG, TFAP4, TMED10, TMED9, TNFRSF21, TNK2, TOM1, TOM1L1, TOMM40, TOP1, TOX4, TP63, TPM1, TPM3, TPT1, TRADD, TRAF3IP2, TRIM25, TRPS1, TUBA1B, TUBG1, TXN, TXNIP, TXNL1, UBA1, UBA5, UBC, UBE2L6, UBTD2, UCHL5, UFC1, UQCRC2, UQCRQ, USP1, USP10, USP14, USP37, UXT, VAPA, VCP, VDAC1, WNK1, WRN, WWTR1, XPO1, XRCC1, XRCC5, YBX1, YWHAH, YWHAZ, ZDHHC17, ZFP36, ZFYVE9

Column: 41598_2020_60127_MOESM2_ESM.xlsx-Supplementary_Table_S1-Unnamed_1
Caption: Supplementary Information 2
Genes (344): ABL1, ACTL6A, ADAR, ADISSP, AIRE, AKT1, ALDOA, AMFR, ANXA2, AP2A2, APP, AR, ARCN1, ARHGDIA, ATP6AP1, AURKB, BANF1, BCL2L1, BRCA1, CACYBP, CALU, CAPN1, CBX7, CCAR2, CCNB1, CCT2, CCT3, CCT6A, CCT8, CDC34, CDH1, CDK2, CDK5, CHTOP, CLTC, CNNM3, CNNM4, CNST, COL1A1, COPA, COPB1, COPB2, COPE, COPG1, COPG2, CORO1C, CREBBP, CSRNP2, CTNNA1, CTNNB1, CTNND1, CTR9, CUL1, DDB1, DDIT4, DDOST, DDX5, DNAJB4, DNAJB6, DNMT1, EED, EEF1A2, EEF1D, EEF1G, EEF2, EGR1, EHMT2, EIF2AK4, EIF3CL, EIF3H, EIF3L, EIF4E, EIF4G1, ENO1, EP300, ERBB2, ESR1, EWSR1, FGFR1, FKBP4, FLOT1, FUS, G3BP1, GAPDH, GEMIN6, GLMN, GNB2, GNB4, GOLGA2, GOLGA5, GRB2, GSK3B, GSN, GYS1, H1-2, HDAC1, HIF1A, HIRA, HMGA1, HNRNPA2B1, HNRNPAB, HSD17B10, HSF1, HSP90AB1, HSPA6, HSPA8, IARS1, IGBP1, ILF2, INCENP, JAK2, JUN, JUP, KAT5, KIF18A, KPNA7, KPNB1, KXD1, KYNU, LARS1, LASP1, LEO1, LIG1, LONRF1, LRRC1, MAPK1, MAPK14, MAPKAPK2, MCL1, MCM2, MCM4, MCM5, MCM7, MDH2, MKI67, MLF2, MRPL51, MSH2, MSH6, MUC1, NCBP1, NDUFB10, NDUFB11, NDUFS3, NDUFS4, NEDD4, NF2, NHERF1, NONO, NPM1, NR3C1, NUCLEOLIN, OPTN, P4HB, PABPC1, PAF1, PARP1, PCNA, PDCD4, PEAK1, PFDN2, PGK1, PHYH, PIAS1, PIP5K1C, PNPLA2, POLR2A, POMP, POU2F1, PPARG, PPP1CA, PPP1R13L, PPP1R15A, PPP1R37, PPP1R3D, PPP1R8, PPP1R9A, PPP1R9B, PPP2R5C, PRKDC, PRMT1, PRMT6, PRPF19, PRPF6, PSMA1, PSMA2, PSMA3, PSMA4, PSMA5, PSMA6, PSMA7, PSMB2, PSMB3, PSMB4, PSMB6, PSMB8, PSMC1, PSMC2, PSMC3, PSMC4, PSMC5, PSMC6, PSMD1, PSMD12, PSMD13, PSMD14, PSMD2, PSMD3, PSMD4, PSMD5, PSMD6, PSMD7, PSME3, PSME4, PSMG2, PTBP1, PTK2, PTK2B, PTP4A2, PUF60, RAB11FIP2, RAB1A, RAB7A, RAD21, RAD23A, RAD23B, RANBP9, RB1, RBBP7, RBBP8, RBM39, RCC1, RFC2, RFC4, RIF1, RNF187, RPA1, RPL13, RPL14, RPL21, RPL26, RPL36, RPN1, RPS10-NUDT3, RPS15, RPS5, RPS9, RPSA, RUSC2, RUVBL1, RUVBL2, S100A1, S100A16, S100A6, SCRIB, SF3A3, SFPQ, SHC1, SMAD7, SMARCA4, SMC1A, SMC3, SMN1, SNAI1, SNCAIP, SNW1, SORBS1, SP1, SPEN, SPRED1, SRSF1, STAM, STAT1, STAT3, STRAP, SUZ12, SZRD1, TAPBP, TCF3, TIMP2, TMED2, TMPO, TP53BP2, TPI1, TPM3, TPR, TPRN, TRA2B, TRAF2, TRAIP, TRIM28, TXN, TXNIP, U2AF1, U2AF2, UBA1, UBC, UBE2C, UBE2D1, UBE2D2, UBE2D3, UBE2E1, UBE2E2, UBE2E3, UBE2G2, UBE2I, UBE2K, UBE2L3, UBE2L6, UBE2N, UBE2W, UBE3A, UBQLN1, UBQLN4, UFC1, UFM1, UHRF1, UPF1, UQCRB, UQCRC2, UQCRQ, URI1, USP5, UXT, VARS1, VBP1, VCL, VCP, VDAC1, VDAC2, WBP11, WDR12, XPC, XPO1, XRCC6, YAP1, YBX1, YWHAB, YWHAG, YWHAQ, YWHAZ, ZFP36, ZFP36L1, ZFYVE16

Column: 41598_2020_60127_MOESM2_ESM.xlsx-Supplementary_Table_S1-COAD
Caption: Supplementary Information 2
Genes (537): ADAP1, ADRM1, AHR, AHSA1, AIMP2, AIP, AIRE, AKAP13, AKT1, ALK, ALYREF, AMER1, ANAPC11, ANKRD13D, ANKZF1, ANXA7, AP1B1, AP1M1, AP1S1, APC, APEX1, APP, ARAF, ARRB1, ASPSCR1, ATAD2, ATF3, ATP6V1B2, ATP6V1F, ATXN10, ATXN3, AXIN1, BAG3, BANF1, BCAS2, BLM, BRAF, BRCA1, BST2, BTRC, BUB3, BUD31, CACYBP, CANX, CBL, CBX1, CBX3, CCAR2, CCNB1, CCNE1, CCT3, CCT4, CCT5, CCT6A, CCT6B, CCT7, CCT8, CD2BP2, CDC20, CDC25B, CDC25C, CDC37, CDC37L1, CDC73, CDH1, CDH3, CDH8, CDK1, CDK11A, CDK11B, CDK2, CDK4, CDK5, CDK5RAP2, CDK7, CDK9, CDKN1A, CDKN2A, CDR2, CEACAM1, CEP170, CGN, CHAF1A, CHCHD10, CHP1, CHUK, CKS2, CLIP1, CLTA, CLTB, COL1A1, COL1A2, COPS5, COX4I1, CREB1, CREBBP, CSNK2A1, CSRP1, CTBP1, CTNNA1, CTNNB1, CTNNBIP1, CTNNBL1, CUL3, CUL7, CYLD, DCAF7, DDI2, DDIT3, DDX20, DDX23, DDX3X, DDX5, DERL1, DERL2, DHX15, DHX9, DKC1, DLD, DNAAF10, DNAJA1, DNAJA3, DNAJA4, DPEP1, DVL1, EBNA1BP2, ECD, EDF1, EIF2AK1, EIF2S1, EIF2S2, EIF3A, EIF3B, EIF3C, EIF3CL, EIF3D, EIF3E, EIF3F, EIF3G, EIF3I, EIF3L, EIF3M, EIF4A3, EIF4B, ELAVL1, EMD, EP300, EP400, EXOSC2, EZH2, FAF1, FAF2, FAM53C, FANCC, FANCD2, FBL, FBXO45, FBXO8, FBXW11, FBXW7, FCHSD2, FHL2, FKBP4, FKBP5, FKBP6, FKBPL, FOS, FOSL2, FUCA1, FUS, FZR1, G3BP1, GANAB, GAPDH, GAS2L1, GDF15, GEMIN2, GEMIN5, GLI1, GNAS, GNB2, GNG2, GRPEL1, GSK3A, GSK3B, GTF2I, H1-2, H2AX, H3C1, HDAC1, HDAC10, HDAC5, HDAC6, HDGF, HERC2, HERPUD1, HINT1, HMGA1, HNF4A, HNRNPA1, HNRNPL, HNRNPU, HSD17B10, HSPA4, HSPA9, HSPD1, HSPE1, HTRA2, HUWE1, IER3, IGBP1, IK, IKBKB, IKBKE, IKBKG, IMPDH1, IMPDH2, INSIG2, IQGAP1, IRF1, IRF2, IRF7, IRS4, ISY1, ITCH, JDP2, JUN, JUP, KAT2A, KAT2B, KIAA0930, KIF18B, KIF1C, KIF23, KLF5, KLHL21, KMT2A, KNSTRN, KRT20, LCA5, LMNA, MAGEE1, MAGI1, MAP3K11, MAP3K2, MAPK1, MAPK8, MAPK9, MAPRE1, MARK2, MCM2, MDM2, MDM4, MED12, MEN1, MICOS10, MMP14, MORF4L2, MRPS22, MRPS31, MRPS35, MUC1, MVD, MYB, MYC, MYH9, NAP1L4, NAV1, NCAPH, NCOR1, NDRG1, NDUFB11, NEDD1, NELFB, NF1, NFE2L2, NFKB1, NFKBIA, NFYA, NFYB, NGLY1, NONO, NOP56, NOTCH1, NPM1, NPM3, NQO1, NR2C1, NR3C1, NR4A1, NSFL1C, NTRK1, NUB1, NUCLEOLIN, NUDC, OAZ1, OFD1, OGA, PA2G4, PAK2, PALB2, PARD6B, PAX3, PCNA, PDCL3, PFDN1, PFDN2, PFDN4, PFDN5, PFDN6, PHF12, PHLDA1, PIAS1, PIK3R1, PINK1, PKM, PLAA, PLRG1, PML, POC1A, POMP, POU5F1, PPP1CA, PPP1CB, PPP1CC, PPP2CA, PPP2CB, PPP2R5B, PPP3CB, PPP4C, PPP5C, PPT1, PRDX1, PRDX2, PRDX4, PRDX6, PRKD1, PRPF19, PRPF3, PRPF31, PRPF4, PRPF6, PRPF8, PSEN1, PSMA2, PSMA4, PSMA7, PSMB1, PSMB2, PSMB3, PSMB4, PSMB7, PSMB8, PSMC1, PSMD12, PSMD7, PSPC1, PTMA, PTPN11, PTPN14, PTPN3, PTPRF, PTPRK, PTPRU, PTTG1, RACGAP1, RAD21, RAD23A, RAD23B, RAF1, RASSF2, RB1CC1, RBM15, RBM39, RBM5, RHBDD1, RIC8B, RNF115, RNF146, RNF187, RNF19A, RNF31, RNF4, RNF43, RPA3, RPAP3, RPL11, RPL19, RPL23, RPL28, RPL36, RPL37A, RPLP0, RPS13, RPS15A, RPS25, RPS5, RRP1B, RUNX1, RUVBL1, RUVBL2, RXRA, S100B, SAMD4A, SAMD4B, SAMSN1, SART1, SCD, SDCBP2, SELENBP1, SENP7, SERTAD2, SET, SETBP1, SETDB1, SF3A1, SF3A2, SF3A3, SF3B3, SGCA, SIAH1, SIK2, SIRT1, SIRT3, SKP1, SKP2, SLC9A3, SMAD2, SMAD3, SMAD7, SMARCA4, SMARCAD1, SMARCB1, SMARCD1, SMURF1, SNIP1, SNRNP40, SNRNP70, SNRPA1, SOX4, SOX9, SP1, SRI, SSB, SSH1, STAU1, STK11, STK33, STRAP, STRN, STRN3, STUB1, SUMO1, SUMO2, SVIP, SYVN1, TARDBP, TBL1X, TCF4, TCF7L2, THOC2, THOC3, THOC7, THUMPD3, TIMM44, TNFAIP3, TNFRSF1B, TNK2, TOMM20, TOMM40, TOP1, TP53, TPM1, TRIM25, TRIM28, TRIM32, TRIM33, TRIP12, TRIP4, TROAP, TRPC4AP, TSG101, TSSC4, TTC4, TUBA1B, TUBG1, TXN, TXNIP, U2AF1, U2AF2, UBA1, UBC, UBE2C, UBE3A, UBE4B, UBL4A, UBQLN1, UBTD2, UBXN1, UBXN10, UBXN2A, UBXN2B, UBXN4, UBXN6, UBXN7, UBXN8, UCHL5, UMPS, URI1, USP13, USP22, USP28, USP37, USP7, USP9X, VCP, VCPKMT, VDAC1, WAC, YAP1, YJU2, YOD1, YWHAB, YWHAG, YWHAH, YWHAQ, YWHAZ, YY1, ZBTB1, ZBTB17, ZBTB33, ZDHHC17, ZFAND2B, ZNF197, ZNF274, ZNF382, ZNF689

Column: 41598_2020_60127_MOESM2_ESM.xlsx-Supplementary_Table_S1-Unnamed_8
Caption: Supplementary Information 2
Genes (480): ABL1, ABL2, ACTB, ACTL6A, ADRM1, AKAP8, AKAP9, AKT1, ALDOA, ALYREF, AMFR, ANAPC2, ANP32A, ANXA2, AP1G1, AP1S1, APBB1, APC, APP, APRT, ARAF, AREG, ARFGEF1, ARHGDIA, ARHGEF2, ASH2L, ATF2, ATF4, ATM, ATP6V1F, ATP6V1H, ATXN1, AURKB, AXIN1, BAD, BAIAP2, BANF1, BBLN, BCL3, BGN, BIN1, BRCA1, BRD8, BTRC, C1QBP, CALCOCO2, CANX, CBL, CBX5, CCNA2, CCNB1, CCNB2, CCNT1, CCT2, CCT3, CCT4, CCT5, CCT6A, CCT7, CCT8, CDC20, CDC34, CDC37, CDC5L, CDK1, CDK11B, CDK2, CDK4, CDKN1A, CDKN1B, CDKN2A, CEACAM8, CEBPB, CEP55, CHORDC1, CHP2, CLASP1, CLINT1, CLK3, CLTA, CLTC, COL1A1, COPS6, CREBBP, CRTC2, CSK, CSRP1, CSTF2, CTNNB1, CTTN, CUL1, CUL2, DACH1, DAP3, DCTN1, DCTN2, DDIT4, DDOST, DDX17, DDX21, DDX5, DDX56, DMAP1, DNAJA1, DNAJC7, DNMT1, DNMT3A, DPEP1, E2F1, EBNA1BP2, EDC3, EED, EEF1G, EEF2, EFTUD2, EHMT2, EIF2S2, EIF2S3, EIF3A, EIF3C, EIF3D, EIF3E, EIF3F, EIF3G, EIF3I, EIF3J, EIF3L, EIF3M, EIF4B, EIF6, EMD, EP300, EP400, EPB41L2, EPC2, ERC1, EWSR1, EXOC7, EXOSC10, FBL, FBXW7, FBXW8, FER, FES, FHIT, FHL2, FOSL1, FRMD6, FTSJ3, FUS, GANAB, GDF15, GEMIN6, GLMN, GNAS, GNB2, GRB2, GSK3B, GTF3C5, H2BC21, H3C1, HADHB, HBP1, HDAC1, HDAC2, HDAC3, HDAC4, HDGF, HIF1A, HNRNPA1, HNRNPA2B1, HNRNPAB, HNRNPK, HSD17B10, HSP90AB1, HSPA8, HSPA9, HSPD1, HTT, HUWE1, IARS1, IER3, IGF1R, ILF3, IMPDH2, ING1, IRS2, ISG15, ITCH, ITGAV, JUN, KAT2A, KAT2B, KAT5, KAT7, KIF23, KMT2A, KMT2D, KPNA2, LARP1, LARS1, LMNA, LUC7L2, MACF1, MAD2L2, MAF, MAPK1, MAPK8, MAPK9, MAPRE1, MARK2, MARK3, MARK4, MAX, MBD3, MCL1, MCM2, MCM7, MDM2, MED31, MLH1, MMP3, MORF4L2, MPRIP, MRPS34, MRPS35, MRPS5, MSH2, MSH6, MTUS2, MYBBP1A, MYC, MYCBP, NCBP1, NCOA1, NCOR2, NDUFA2, NDUFS2, NFE2L1, NFE2L2, NHERF1, NIFK, NMI, NOLC1, NONO, NOP2, NOP58, NPLOC4, NPM1, NQO1, NR3C1, NSUN2, NUCLEOLIN, NUP62, NUP93, NXF1, ODC1, OSBPL3, OTULIN, PABPC1, PAFAH1B1, PAK4, PARD3, PARP1, PDCD4, PDCL, PDGFB, PDPK1, PFDN2, PI4KB, PML, POMP, PPIA, PPID, PPM1B, PPP1R13L, PPP2CA, PPP4C, PRDX4, PRDX6, PRKACA, PRKACB, PRKCI, PRKCSH, PRKDC, PRMT1, PRMT5, PRPF19, PRPF3, PRPF4, PRPF6, PSMA1, PSMA2, PSMA3, PSMA4, PSMA5, PSMA6, PSMA7, PSMB1, PSMB3, PSMB4, PSMB6, PSMB7, PSMB8, PSMB9, PSMC1, PSMC2, PSMC3, PSMC4, PSMC5, PSMC6, PSMD1, PSMD12, PSMD13, PSMD2, PSMD3, PSMD4, PSMD6, PSMD7, PSMD8, PSME1, PTBP1, PTGS1, PTPN11, PTPN14, RABEP1, RAD23B, RAF1, RASSF8, RB1, RBBP5, RBBP7, RBM10, RELA, RIMS2, RMDN3, RNF7, RPA1, RPA2, RPAP3, RPL11, RPL14, RPL18, RPL18A, RPL19, RPL21, RPL24, RPL26, RPL3, RPL36, RPL4, RPL5, RPL6, RPL7, RPL8, RPL9, RPN1, RPN2, RPS13, RPS15A, RPS16, RPS23, RPS24, RPS25, RPS26, RPS3A, RPS4X, RPS6, RPS6KA6, RPS7, RPS9, RRS1, RUVBL1, RUVBL2, S100A11, SERPINB5, SET, SFPQ, SH3BP4, SIN3B, SKP1, SLC1A5, SLC9A3, SMAD2, SMAD3, SMAD7, SMARCA4, SMARCA5, SMARCC1, SMC4, SMN1, SMYD3, SNRNP200, SNRPD1, SNRPD2, SNW1, SON, SOX9, SPTAN1, SQSTM1, SRI, SRSF1, SSRP1, STAT1, STAT3, STRAP, STUB1, SYNE2, SZRD1, TAF1A, TAF9, TARS2, TDP2, TGFBR1, THAP7, THOC1, THOC6, TIAM1, TIFA, TJP2, TMPO, TOMM20, TOMM22, TOP2A, TP53, TPM4, TREX1, TRIM27, TRIM28, TRMT112, TSG101, TTC9C, TUBB, TUBB4B, TXN, TXNIP, U2AF2, UBA1, UBB, UBC, UBE2C, UBE2D1, UBE2D2, UBE2D3, UBE2E1, UBE2E2, UBE2E3, UBE2G2, UBE2I, UBE2K, UBE2L3, UBE2N, UBE2W, UBQLN1, UBQLN2, UCHL5, UNC45A, UPF1, UQCRH, UQCRQ, URI1, USP33, USP7, VBP1, VCL, VCP, VDAC1, WDR36, XPO1, XRCC6, YAP1, YWHAB, YWHAE, YWHAG, YWHAH, YWHAQ, YWHAZ, ZC3HAV1, ZCCHC17, ZNF10

Column: 41598_2020_60127_MOESM2_ESM.xlsx-Supplementary_Table_S1-HNSC
Caption: Supplementary Information 2
Genes (739): AARSD1, ABL2, ACTG1, ACTR2, ACTR3, ACTR3B, ADRM1, AGAP2, AIP, AIRE, AKAP11, AKAP13, AKT1, ALDH2, ALK, ANKRD13D, ANP32B, ANXA5, AP2M1, APBB1, APBB3, APC, APEX1, APLF, ARAP1, ARFGAP1, ARHGAP1, ARHGAP32, ARHGDIA, ARPC1A, ARPC3, ARRB1, ASAP1, ASPSCR1, ATM, ATP1A1, ATXN3, AURKA, B2M, BAD, BAG1, BAG3, BAG4, BAIAP2, BANF1, BARD1, BAX, BCAP31, BCAS2, BCL2L2, BIRC2, BMAL1, BMI1, BNIP2, BRAF, BRCA1, BRCA2, BST2, BTRC, BUD31, CAD, CALR, CANX, CAP1, CAPZA2, CBL, CBX1, CBX3, CBX5, CCNA2, CCNB1, CCND1, CCT2, CCT3, CCT6A, CCT6B, CCT7, CD2AP, CD2BP2, CD44, CDC20, CDC25B, CDC25C, CDC37, CDC42, CDC42EP2, CDC42EP3, CDC5L, CDH3, CDK2, CDK4, CDK5, CDK5RAP2, CDKN1A, CDKN1B, CDR2, CDT1, CHAF1A, CHAF1B, CHD1L, CHD3, CHEK2, CHORDC1, CKS2, CLIP1, CLNS1A, CLOCK, CLSTN1, CMIP, COL1A2, COL4A1, COL5A1, COPS2, COPS5, CORO1C, COX4I1, CRBN, CREBBP, CTNNA1, CTNNB1, CTNNBL1, CTTN, CUL1, CUL3, CUL7, CYC1, CYLD, DACT1, DBN1, DCAF7, DCX, DDB2, DDOST, DDX23, DDX5, DERL1, DERL2, DHFR, DHX15, DHX9, DKC1, DLD, DLST, DNAJA1, DNMT1, DR1, DRAP1, DTL, DTX3L, E2F1, EBNA1BP2, EED, EEF1A1, EEF1G, EFNB1, EGLN1, EHF, EIF2AK2, EIF3B, EIF3I, EIF4A1, EIF4A3, EIF4B, EIF4EBP1, EIF4G1, EIF5A, EIF6, ELAVL1, EMD, EP300, EP400, ERBB3, EWSR1, EZH2, EZR, FAF1, FAF2, FAM53C, FANCD2, FANCL, FBL, FBXO6, FBXO7, FBXW11, FCHSD2, FEN1, FER, FHL2, FIS1, FKBP1A, FKBP4, FKBP8, FKBPL, FLNA, FLNB, FOXO3, FTH1, FUS, G3BP1, GANAB, GAPDH, GAPVD1, GAR1, GAS2L1, GEMIN5, GJA1, GNL3, GORASP2, GRB2, H1-2, H2AX, H2AZ1, H2BC12, H3C1, H3C14, H3C6, HDAC1, HDAC10, HDAC2, HDAC3, HDAC4, HDAC5, HDAC6, HDGF, HERPUD1, HIF1A, HIF1AN, HINT1, HMGA1, HMGA2, HNRNPA0, HNRNPA1, HNRNPA2B1, HNRNPD, HNRNPDL, HNRNPF, HNRNPH1, HNRNPH2, HNRNPK, HNRNPR, HNRNPU, HOXB7, HSD17B10, HSF1, HSP90AB1, HSPA4, HSPA5, HSPB1, HSPD1, HSPE1, HTRA2, HUS1, HUWE1, HYPK, ICAM1, IFNAR1, IGBP1, IKBKB, IKBKG, ILF2, ILF3, ING1, INSIG2, IQGAP1, IRF1, IRF7, IRS4, ISG15, ISY1, ITCH, ITGA3, ITGB5, JAK1, JKAMP, JUN, KAT2A, KCNE4, KCTD13, KEAP1, KIAA0930, KIF18B, KIF1C, KIF23, KLF5, KMT2A, KNSTRN, KPNA1, KPNA2, KPNA6, KPNB1, KRT17, LAMP2, LAPTM4B, LDHA, LDHB, LGALS3BP, LGALS8, LIG3, LIG4, LMAN1, LMNA, LMTK2, LSM2, LUC7L2, MACROD1, MAGT1, MAP2K1, MAP3K10, MAPK3, MAPK7, MAPRE1, MARCKSL1, MAVS, MDH2, MDM2, MDM4, MEPCE, MGRN1, MKNK1, MKNK2, MLF2, MLH1, MLXIP, MMP14, MMS19, MORF4L1, MORF4L2, MPRIP, MRPL2, MRPL22, MRPS7, MSN, MST1R, MTA1, MTA2, MX1, MYB, MYBL2, MYH9, NAA10, NAF1, NAV1, NCAPH, NCOA6, NCOR1, NDRG1, NEDD1, NEDD4L, NF2, NFE2L2, NFKBIA, NFYB, NGLY1, NONO, NOP10, NOP56, NOP58, NPHP1, NPM1, NR1H3, NR2C1, NR3C1, NR4A1, NRIP1, NSFL1C, NUB1, NUCLEOLIN, NUDC, NUP153, NUP50, OFD1, OS9, PAK1, PAK4, PALB2, PARD6A, PARP1, PARPBP, PAX3, PCNA, PDCL3, PDIA3, PDIA4, PDPK1, PEX14, PFDN5, PFKFB2, PFN1, PGK1, PHF12, PIAS1, PIDD1, PIH1D1, PIK3C3, PIK3R1, PIK3R2, PKM, PKP3, PLAA, PLD1, PLD2, PLEC, PLK1, PLRG1, PML, PMS2, POC1A, POLA1, POLB, POLD1, POLD2, POLD3, POLH, POLI, POLR2B, POLR2E, POMP, POU2F1, PPARG, PPIA, PPIB, PPP1CA, PPP1CB, PPP1CC, PPP1R10, PPP1R13B, PPP1R7, PPP2CA, PPP2CB, PPP2R2C, PPP3R1, PPP4C, PPP5C, PPT1, PRDX2, PRDX5, PRDX6, PRKCD, PRKDC, PRMT1, PRPF19, PRPF3, PRPF31, PRPF6, PRPF8, PSMA1, PSMA2, PSMA3, PSMA4, PSMA5, PSMA6, PSMA7, PSMB2, PSMB3, PSMB4, PSMB6, PSMB7, PSMB8, PSMB9, PSMC1, PSMC2, PSMC3, PSMC4, PSMC5, PSMC6, PSMD1, PSMD10, PSMD11, PSMD12, PSMD13, PSMD14, PSMD2, PSMD3, PSMD4, PSMD5, PSMD6, PSMD7, PSMD8, PSME1, PSMG2, PSPC1, PTGES3, PTHLH, PTMA, PTPDC1, PTPN14, PTPN2, PTPN3, PTPRF, PTTG1, PXN, RAB1A, RAB1B, RAB7A, RACGAP1, RAD18, RAD21, RAD23A, RAD23B, RAD50, RAF1, RASSF2, RASSF8, RBM3, RBM5, RCC2, RECQL, REV1, RFC1, RFC3, RFC5, RHBDD1, RIGI, RMDN3, RNF115, RNF126, RNF146, RNF19A, RNF31, RNF43, RNF8, RPA2, RPA3, RPAP3, RPL10, RPL10A, RPL10L, RPL11, RPL13, RPL17, RPL18, RPL18A, RPL19, RPL21, RPL23, RPL24, RPL28, RPL3, RPL30, RPL31, RPL35, RPL37A, RPL8, RPLP0, RPLP2, RPN1, RPN2, RPS10, RPS11, RPS12, RPS15, RPS15A, RPS16, RPS18, RPS20, RPS23, RPS24, RPS25, RPS3, RPS3A, RPS4X, RPS5, RPS6KA1, RPS7, RPTOR, RRP1B, RXRA, SAMD4B, SART1, SART3, SCD, SEC61B, SENP7, SERPINB5, SERTAD2, SET, SETBP1, SETDB1, SF3A1, SF3A2, SF3A3, SF3B1, SF3B3, SFN, SGK1, SH2B3, SHC1, SIK2, SIRT1, SIRT3, SIRT6, SIRT7, SKP2, SLBP, SLIT2, SMAD1, SMARCAD1, SMARCB1, SMARCD1, SMN1, SMN2, SNRNP70, SNRPA1, SNRPB, SNRPD1, SNRPD2, SNRPG, SOX4, SP1, SQSTM1, SRPK2, SRRM1, STAT1, STAT2, STAU1, STON2, STRN, STRN3, STT3B, STUB1, SUZ12, SVIL, SVIP, SYNCRIP, SYVN1, TAF10, TAF9, TAP1, TAP2, TARDBP, TBPL2, TDG, TERF2, TERF2IP, TES, TFAP4, THUMPD3, TJP2, TK1, TMED10, TMED2, TMED3, TMED9, TNFAIP3, TOMM34, TOMM40, TOX4, TP63, TP73, TPI1, TRADD, TRAF2, TRAF6, TRIM15, TRIM21, TRIM25, TRIM28, TRIM32, TRIM35, TRIO, TRIP10, TSR1, TSSC4, TUBA1A, TUBA1B, TUBA1C, TUBA4A, TUBB, TUBB4B, TUBG1, TUFM, TXN, TXNIP, TXNRD1, U2AF1, U2AF2, UBA7, UBC, UBE2L6, UBE2N, UBE4B, UBLCP1, UBQLN1, UBQLN4, UBXN1, UBXN2A, UBXN4, UBXN6, UBXN7, UBXN8, UCHL5, UNC93B1, UQCRC2, URI1, USP1, USP10, USP13, USP14, USP20, UXT, VAPA, VAPB, VASP, VCP, VCPKMT, VDAC1, VIM, WAC, WARS1, WASL, WRN, WWP1, WWTR1, XPO1, XRCC1, XRCC4, XRCC5, XRCC6, YAP1, YBX1, YJU2, YOD1, YWHAB, YWHAE, YWHAG, YWHAH, YWHAQ, YWHAZ, ZBTB1, ZFAND2B, ZFP36, ZFR, ZFYVE9, ZNF274, ZNF350, ZNF382, ZNF689, ZNRF1, ZNRF2

Column: 41598_2020_60127_MOESM2_ESM.xlsx-Supplementary_Table_S1-Unnamed_15
Caption: Supplementary Information 2
Genes (580): ACTG1, ACTL6A, ACTR2, ACTR3, ACTR3B, ADRM1, AIRE, AKAP13, AKAP8, AKAP9, AKT1, AKT1S1, ALDOA, AMFR, ANKS1A, ANP32A, ANP32B, ANXA2, ANXA5, AP1G1, AP2A1, AP2A2, AP2M1, APBA2, APBB1, APC, APEX1, APLP2, APP, ARAF, ARHGDIA, ARHGEF7, ARNT, ARPC2, ARRB1, ATM, ATXN1, AURKB, BAD, BAG6, BAIAP2, BANF1, BARD1, BCAP29, BCAP31, BCL2L1, BCR, BMP2K, BRCA1, BRD8, BTRC, C1QBP, CACYBP, CALM1, CALR, CANX, CAP1, CASP10, CASP8, CBL, CBLL1, CBX5, CBX7, CCDC85B, CCDC90B, CCNA2, CCNB1, CCNB2, CCT2, CCT3, CCT5, CCT6A, CCT7, CCT8, CD2BP2, CD9, CDC42, CDC42EP1, CDC5L, CDC73, CDH1, CDH3, CDK1, CDK11B, CDK18, CDK2, CDK5, CDKN1A, CEBPB, CEP55, CHM, CLINT1, CLNS1A, CLTC, CNST, COL1A1, COPS6, CORO1C, CREBBP, CRTC2, CSNK1D, CSNK2A1, CSRNP2, CTNNA1, CTNNB1, CTR9, CTTN, CUL1, CUL2, DAXX, DCTN1, DCTN2, DDB2, DDIT4, DDOST, DDX5, DDX56, DMAP1, DNAJA1, DNAJB4, DNAJB6, DNM1L, DNMT1, DNMT3A, DRAP1, DSC3, DSTN, E2F1, EDC3, EED, EEF1A1, EEF2, EHMT2, EIF2AK4, EIF2S2, EIF4A2, EIF4A3, EIF4E, EIF4EBP1, EIF4G1, EIF4H, EIF5A, EIF6, EMD, ENO1, EP300, EPB41L2, EPC2, EPS15, EPS15L1, ERC1, EWSR1, EXOC7, FBL, FBXW8, FCHO2, FES, FGFR1, FHL2, FKBP1A, FKBP4, FKBP5, FKBP8, FLNA, FOXK1, FRMD6, FRYL, FTSJ3, GAPDH, GBF1, GLMN, GOLGA2, GPC1, GRB2, GSK3B, GTF3C5, GYS1, H1-10, H1-2, H2BC21, H3C1, HDAC1, HDAC2, HDAC3, HDAC4, HDAC5, HDAC6, HDGF, HIF1A, HIRA, HMGA1, HNRNPA1, HNRNPA2B1, HNRNPAB, HNRNPC, HNRNPD, HNRNPF, HNRNPK, HNRNPL, HNRNPM, HNRNPUL1, HSD17B10, HSP90AB1, HSP90B1, HSPA5, HSPA8, HSPA9, HSPBP1, HSPD1, HUWE1, IGBP1, IGF1R, ILF2, INCENP, IRS2, ISG15, ITGA3, JAK2, JUP, KAT2A, KAT5, KDELR1, KIF18A, KIF23, KIF5B, KLC1, KLF5, KPNA1, KPNA2, KPNA4, KPNB1, KRT17, LARP1, LDHA, LDHB, LEO1, LGALS1, LGALS3, LIG1, LMNA, LRRC1, LSM6, LUC7L2, MAFG, MAP2K2, MAP3K11, MAP3K4, MAPK1, MAPK7, MAPRE1, MARK3, MCL1, MCM2, MCM5, MCM7, MDM2, MEF2D, MKI67, MLF2, MMP3, MORF4L2, MPRIP, MRPL24, MRPS11, MSH2, MSH6, MSN, MTUS2, MYH10, MYL6, NAA50, NCBP1, NCK2, NCKAP1, NDUFB10, NDUFS3, NDUFS4, NEDD4, NF2, NFE2L1, NHP2, NIFK, NOLC1, NONO, NOP10, NOP2, NOP58, NPLOC4, NPM1, NR3C1, NSUN2, NUCLEOLIN, NUMB, OS9, OSBPL3, OTULIN, P4HB, PABPC1, PABPC4, PAF1, PAFAH1B1, PAK4, PARP1, PCBP1, PCNA, PDCD4, PDCL, PDGFB, PDIA3, PDIA6, PEAK1, PFN1, PGAM1, PGK1, PHB2, PIAS1, PIP5K1C, PKM, PLD1, PML, POLB, POLE3, POLR2A, PPFIA1, PPFIBP1, PPIA, PPM1B, PPP1CA, PPP1R11, PPP1R13L, PPP1R15A, PPP1R37, PPP1R3D, PPP1R8, PPP1R9A, PPP1R9B, PPP2CA, PPP2R5C, PPP4C, PRDX1, PRDX6, PRKACA, PRKACB, PRKCSH, PRKD1, PRKDC, PRMT1, PRPF19, PRPF3, PRPF4, PSMA1, PSMA2, PSMA3, PSMA4, PSMA5, PSMA6, PSMA7, PSMB2, PSMB3, PSMB4, PSMB6, PSMB7, PSMB8, PSMB9, PSMC1, PSMC2, PSMC3, PSMC4, PSMC5, PSMC6, PSMD1, PSMD10, PSMD11, PSMD12, PSMD13, PSMD14, PSMD2, PSMD3, PSMD4, PSMD5, PSMD6, PSMD7, PSMD8, PSMD9, PSME1, PSME3, PSME4, PSMG2, PTBP1, PTGES3, PTK2, PTPRK, PUF60, RAB11A, RAB2A, RAB5A, RAB5B, RAB7A, RABEP1, RACGAP1, RAD23B, RAI14, RALA, RANBP9, RB1, RBBP7, RBBP8, RBFOX2, RBM10, RBM39, RELA, REPS1, RFC2, RFC4, RIF1, RMDN3, RPA1, RPA2, RPL10A, RPL11, RPL14, RPL18, RPL18A, RPL21, RPL23, RPL27, RPL3, RPL30, RPL31, RPL32, RPL4, RPL5, RPL9, RPLP2, RPN1, RPN2, RPS11, RPS14, RPS15A, RPS18, RPS20, RPS21, RPS23, RPS25, RPS3, RPS3A, RPS4X, RPS5, RPS6, RPS7, RPSA, RPTOR, RRS1, RUVBL1, RUVBL2, S100A2, SAMD4B, SART1, SDCBP, SERPINB5, SERPINH1, SET, SETDB1, SF3A3, SFN, SFPQ, SFRP1, SH3BP4, SHANK2, SIRT1, SKP1, SLC1A5, SMAD3, SMARCA4, SMN1, SNCAIP, SNRNP200, SNRPB, SNRPD1, SNRPD2, SNRPD3, SNW1, SON, SORBS1, SPEN, SQSTM1, SRC, SRPK2, SRRM2, SRSF1, SRSF3, SSR3, SSR4, STAMBP, STAT1, STAT3, STOML2, STUB1, SURF4, SUZ12, TAF1A, TAF9, TAF9B, TAP1, TAPBP, TBP, TCP1, TCP11L2, TFAP2A, THAP7, TIMP2, TJP2, TLE1, TMED10, TMED2, TMED3, TMED4, TMED9, TMPO, TNFRSF1A, TP53BP2, TP63, TPI1, TPRN, TRAF2, TRAIP, TREX1, TRIM25, TRIM28, TRIM32, TRIO, TRMT112, TSC1, TUBA1A, TUBA1B, TUBA1C, TUBA4A, TUBB, TUBB4B, TUFM, TXNDC9, TXNRD2, U2AF2, UBB, UBC, UBE2I, UBE2L6, UBE3A, UBE3C, UBQLN1, UBQLN2, UBQLN4, UCHL5, UQCRB, UQCRH, UQCRQ, URI1, VCAN, VCP, VDAC1, VDAC2, VIM, WARS1, WBP11, WDR12, WDR36, XIAP, XPO1, XRCC1, XRCC6, YAP1, YBX1, YWHAB, YWHAE, YWHAG, YWHAQ, YWHAZ, ZFYVE16, ZNF10, ZNF354A

Column: 41598_2020_60127_MOESM2_ESM.xlsx-Supplementary_Table_S1-KIRC
Caption: Supplementary Information 2
Genes (191): ATF3, ATF4, ATP1A1, BAG3, BAX, BCAP31, BST2, BTRC, CAPN1, CCAR2, CCDC106, CCND1, CDT1, CENPA, CHUK, COX4I1, CRYAB, CTCF, CTNNB1, DDX1, DHX9, DKC1, DNAJB4, EEF1A1, EGLN1, EIF3B, EIF3D, EIF3F, EIF3G, EIF3I, EIF6, ELAVL1, ELF4, ENO1, EWSR1, EZR, FBP1, FBXW8, FEN1, FIS1, FKBP8, GABBR1, GAPDH, GIT2, GNL3, GPX4, H2AC4, H2AX, H3C6, HINT1, HLA-B, HMG20B, HMGA1, HMGA2, HNRNPA1, HNRNPA2B1, HNRNPC, HNRNPD, HNRNPDL, HNRNPH1, HNRNPK, HNRNPL, HNRNPM, HNRNPR, HNRNPU, HSP90B1, HSPA5, HSPB8, HTRA2, IL32, IMMT, IRAK1, IRF1, JUN, KARS1, KHSRP, LARP7, LDHA, LDHB, LIG4, LMAN1, MAPK3, MATR3, MCM9, MDM2, MEPCE, MRPS7, MTF1, MYD88, NAP1L4, NCOA1, NDRG1, NF2, NHERF1, NOP56, NPM1, NPM3, NRP1, NUCLEOLIN, OAZ1, OPTN, P4HA2, P4HB, PA2G4, PABPC1, PCBP1, PDIA3, PDIA4, PEA15, PFDN1, PFDN4, PFDN5, PFKP, PHLPP1, PINK1, PKN1, PLD1, PLEC, PPIB, PSEN1, PSMD9, PTBP1, RAD23B, RGCC, RNF115, RNF14, RPL10, RPL10A, RPL10L, RPL14, RPL21, RPL23, RPL24, RPL26, RPL27, RPL28, RPL3, RPL31, RPL36, RPL37A, RPL5, RPLP0, RPS14, RPS15, RPS15A, RPS16, RPS17, RPS18, RPS20, RPS23, RPS25, RPS29, RPS3, RPS4X, RPS6, RPS6KA3, RPS9, RPSA, RRP1B, RRS1, SCD, SDHA, SFPQ, SIRT6, SOD1, SP1, SRRM2, ST13, SUMO2, SYNC, SYNCRIP, TARDBP, TNFAIP3, TNIP1, TOMM20, TOMM40, TSR1, UBA52, UBC, UBQLN1, UBQLN2, UQCRC2, VAPA, VDAC1, VEGFA, VIM, XIAP, XPNPEP3, YWHAQ, ZFP36, ZNF668

Column: 41598_2020_60127_MOESM2_ESM.xlsx-Supplementary_Table_S1-Unnamed_22
Caption: Supplementary Information 2
Genes (182): ABCC2, ACLY, ACTG1, ADAR, AKAP8, AKT1, ATF4, AZIN1, B2M, BCAP29, BCAP31, BCL2, BCL2L1, BCL2L11, BIN1, BTRC, CALU, CANX, CASP8, CCND1, CDC34, CDC5L, CDK1, CDK4, CDKN1A, CPSF6, CREBBP, CRYAB, CTNNB1, CYB5R3, DDX3X, DDX5, DHX36, DTNBP1, EEF1A1, EIF3A, EIF3C, EIF3H, EIF3I, EIF4G1, EIF4H, EIF6, EP300, EWSR1, FAM120A, FBP1, FKBP8, G3BP1, GADD45GIP1, GPS2, GRB2, H1-10, H1-2, H2BC21, H3C1, H4C1, HDAC1, HDAC3, HNRNPA1, HNRNPA3, HNRNPAB, HNRNPF, HNRNPH2, HNRNPUL2, HP1BP3, HSP90AB1, HSPA4, HSPA8, HSPB1, HSPB8, HSPBP1, IGF2BP2, ILF2, ILF3, LARP1, LDHA, LDHB, LDOC1, LMNA, LRPPRC, MAPK1, MAPK3, MCM7, MDM2, MRPL37, MRPS22, MRPS23, MRPS35, MRPS9, MTOR, MYC, NCBP1, NHERF1, NME7, NONO, NOP56, NPM1, ODC1, P4HB, PABPC1, PCNA, PEA15, PFDN2, PFDN5, PFKM, PFKP, PLCG1, PRDX6, PRKCD, PRPF19, PSMA1, PSMC1, PSMC4, PSMD2, PTCD1, PTCD3, RALY, RB1, RBM14, RBMX, RPL10, RPL10A, RPL14, RPL21, RPL23, RPL24, RPL26, RPL27, RPL3, RPL31, RPL36, RPL37A, RPL5, RPLP0, RPLP2, RPN1, RPS14, RPS15, RPS15A, RPS16, RPS17, RPS18, RPS20, RPS21, RPS23, RPS25, RPS26, RPS29, RPS3, RPS3A, RPS4X, RPS6, RPS7, RPS9, RPSA, RSL1D1, SAFB, SKP1, SNW1, ST13, TAF1, TAPBP, TMPO, TNIP1, TOMM20, TOMM22, TPI1, TRIM28, TSR1, UBC, USP2, VCP, VDAC1, VDAC2, VEGFA, VIM, XRCC6, XRN2, YAP1, YWHAQ, YWHAZ, ZFR
